Source: Rummagene, which extracts columns of genes from supplementary tables. Genes are given as human symbols even where the study used another organism, and not in the table's order.

Genes (6): CD82, CDK5RAP1, CDK5RAP2, CNOT11, MIEN1, POLR3E
Column: NIHMS1918100-supplement-Supinfo.pdf-25-C33

Genes (6): C3, C4A, C6, C7, PLAC8, SUPT20H
Column: NIHMS1918100-supplement-Supinfo.pdf-27-N6

Genes (8): C12orf57, C2, C3, C5, C6, C7, PLAC8, SUPT20H
Column: NIHMS1918100-supplement-Supinfo.pdf-27-Ir3B

Genes (8): BBS9, CD82, CKLF, NUCLEOLIN, PLAC8, POLR3F, POLR3G, POLR3H
Column: NIHMS1918100-supplement-Supinfo.pdf-43-C14

Genes (7): BBS9, C6, MIEN1, NUCLEOLIN, POLR3H, SUPT20H, TBL1XR1
Column: NIHMS1918100-supplement-Supinfo.pdf-44-C12

Genes (6): BBS9, C2, C3, C4A, C6, CNOT11
Column: NIHMS1918100-supplement-Supinfo.pdf-68-C38

Genes (7): BBS9, C6, CD82, CNOT11, MIEN1, POLR3E, POLR3F
Column: NIHMS1918100-supplement-Supinfo.pdf-69-C33

Paper: PMC12285657
